Paper: PMC4480358 (part 5 of 5)
Source: Rummagene, which extracts columns of genes from supplementary tables. Genes are given as human symbols even where the study used another organism, and not in the table's order.

Column: pone.0127702.s006.xls-RankProdResultSummary-Unnamed_8; pone.0127702.s006.xls-RankProdResultSummary-Unnamed_25
Genes (938): ABCC9 ABCD4 ABLIM1 ABLIM3 ACAA2 ACKR1 ACKR5 ACOT11 ACOX2 ACP3 ACSL4 ACTA1 ACTA2 ACTG2 ACTN1 ADAM19 ADAM22 ADAM23 ADD1 ADD2 ADD3 ADGRG2 ADGRG6 ADGRL3 ADH1C ADH5 ADIRF ADORA1 ADTRP AEBP1 AFF2 AGAP2 AGPS AGT AGXT AHNAK AK1 AKAP12 AKAP13 AKAP6 AKR1B1 ALAD ALB ALDH1A1 ALDH1A2 ALDH1B1 ALDH3B1 ALDOA ALOX15B AMOT AMOTL2 AMPD1 AMPH ANG ANGPT1 ANGPTL2 ANK2 ANP32E ANXA1 ANXA2 ANXA4 AOC3 AOPEP AOX1 AP1S2 AP4E1 APOBEC3C AQP1 AQP7 ARFGEF2 ARHGAP1 ARHGEF17 ARK2N ARL2BP ARL4D ASIP ASPA ATP1A2 ATP1B1 ATP1B2 ATP2A2 ATP2B2 ATP2B3 ATP2B4 ATP5MC2 ATP8A2 ATRNL1 AURKC AUTS2 B2M B3GAT2 B4GALNT1 BAX BCAR3 BCL11A BCL2 BDKRB2 BEST1 BIN1 BMERB1 BMP5 BRCA2 BRD8 BST2 BTG3 C14orf132 C1R C1S C1orf105 C6 C7 CA1 CABP1 CACNA1C CACNA1S CACNB1 CACNG1 CALD1 CALM1 CAMK2G CAMLG CAND2 CAP2 CAPG CAPN6 CAPZB CARTPT CASK CASP10 CASQ2 CAV1 CAV3 CAVIN1 CBLN1 CBX5 CBX7 CCDC69 CCK CCL1 CCL15 CCL2 CCL23 CCN1 CCN5 CCND1 CCNF CCSER2 CD14 CD1A CD200 CD36 CD38 CD3E CD4 CD59 CD68 CD70 CD74 CD79A CD81 CD99 CDC42BPA CDC42EP3 CDC42EP4 CDC5L CDH16 CDH6 CDK18 CDKL1 CDKL2 CDKN1C CDKN2D CEBPB CELF3 CEP68 CFB CFD CFH CGA CHAD CHGB CHI3L2 CHN1 CHRDL1 CHST2 CKMT2 CLEC3B CLEC4M CLIP1 CLIP3 CLN5 CNN1 CNN3 CNR1 COL13A1 COL14A1 COL16A1 COL17A1 COL1A2 COL21A1 COL3A1 COL4A1 COL4A2 COL4A3 COL4A5 COL4A6 COL6A1 COL6A2 COL6A3 COL9A1 COLGALT2 COX7A1 CPA3 CPB2 CPE CPM CREB5 CREM CRYAB CRYZ CSRP2 CSRP3 CSTA CTF1 CTNNA1 CTSB CTSG CXCL1 CXCL12 CXCL13 CXCR5 CYLD CYP27A1 CYP3A4 CYP3A5 CYP3A7 CYP4F2 DAAM2 DCT DDHD2 DDIT4 DDN DDR2 DDX3Y DEFB1 DENND2B DENND5A DLG5 DLK1 DMD DMPK DNAH7 DNAH9 DNAJB4 DNAJB5 DOCK3 DOK5 DPP6 DPYS DPYSL2 DPYSL3 DRC3 DRP2 DST DSTN DTNA DUSP1 DUSP3 DYNC1I1 DZIP1 ECM2 EDN3 EDNRA EDNRB EFEMP2 EFNB3 EFS EIF2AK2 EIF4EBP2 ELAVL4 ELMO1 ENO2 EPB41L2 EPB41L3 EPHA5 EPOR EPS8 ERBB4 ETS2 ETV5 EYA4 F10 F12 F2RL3 FABP3 FADS1 FADS2 FAM107A FAM114A1 FAM169A FBLN1 FBLN2 FBLN5 FBN1 FBN2 FBXL2 FBXL7 FCER2 FCGBP FCHSD2 FERMT2 FEZ1 FGA FGF2 FGF7 FGF9 FGFR1 FGFR2 FGFR4 FHL2 FILIP1L FKBP9 FLNC FLRT1 FLRT2 FLT1 FN1 FNBP1 FNTB FOSL1 FOSL2 FOXC1 FOXF1 FOXF2 FOXN3 FOXO1 FPR2 FPR3 FUT4 FXYD1 FZD7 G0S2 GABARAPL1 GABRE GABRG2 GAS1 GAS6 GAS7 GATA3 GATM GBP1 GBP2 GCM1 GCNT2 GEM GJA1 GJA4 GLRA3 GNAS GNAZ GNG11 GPA33 GPD1 GPLD1 GPM6A GPM6B GPR176 GPR18 GPRASP1 GPRC5B GPX2 GPX3 GRIP1 GSDME GSN GSTA2 GSTM3 GSTM5 GSTP1 GSTT2 GTSE1 GUCY1A2 GYPB GYPE HAUS5 HBS1L HCRTR2 HIPK1 HK2 HLA-A HLF HMGN4 HNRNPH3 HPD HPS1 HSD11B1 HSD17B2 HSD17B6 HSPA1L HSPA4L HSPB3 HSPB6 HSPG2 HTR2A IBSP ID1 ID3 ID4 IER3 IFI16 IFI44L IFITM1 IFITM2 IFITM3 IGF1 IGFBP3 IGFBP5 IGFBP6 IL11RA IL1B IL1RAP IL1RN IL27RA IL33 IL33R IL6 IL6ST ILK INO80B INPP1 IQCK ISCU ISL1 ITGA7 ITGA8 ITGA9 ITGB1BP2 ITGB3 ITGB8 ITIH2 ITM2A ITSN1 JAK1 JAKMIP1 JAM3 JCAD KANK1 KAT6A KCNA5 KCNJ8 KCNMA1 KCNMB1 KIF3C KIF5A KLF10 KLHDC3 KLHL21 KLK10 KLK11 KLK6 KNG1 KRT13 KRT15 KRT16 KRT17 KRT19 KRT31 KRT34 KRT4 KRT5 KRT6A L1CAM LAMA1 LAMA2 LAMA3 LAMA4 LAMB1 LAMB2 LAMC1 LAPTM4A LAPTM4B LCN2 LCOR LDB2 LDB3 LDHB LGALS3 LGALS3BP LGR5 LILRA4 LMO3 LMO4 LMOD1 LOXL1 LPAR1 LPIN1 LPP LRRC17 LRRC23 LSAMP LTBP1 LTBP4 LTF MAF MAFF MAGEC1 MAGI2 MAL MAMLD1 MAOB MAP1B MAP1LC3B MAP2 MATR3 MBNL1 MCF2L2 ME1 MECP2 MED21 MEF2A MEF2C MEIS1 MEIS2 MET MFAP4 MFAP5 MFGE8 MGST3 MICAL2 MINAR1 MKNK2 MLANA MLLT11 MME MMP2 MMP7 MN1 MORF4L2 MPRIP MPZ MR1 MS4A1 MSMB MSMO1 MSN MT1B MT1F MT1H MT1X MTMR11 MX1 MXRA7 MYBPC3 MYBPH MYF6 MYH11 MYL1 MYL11 MYL2 MYL3 MYL6 MYL6B MYOC MYOD1 MYOF MYOG MYOM2 MYOZ2 MYOZ3 NAMPT NBL1 NCAM1 NCKAP1 NCKIPSD NDN NEB NEFH NELL2 NF1 NFIA NFIL3 NFKBIA NGFR NID1 NID2 NIPAL3 NMI NOP14 NOS1 NOS3 NPHP1 NPIPB15 NPTN NR2F2 NRP2 NT5E NTRK2 OAS1 OAT OLFM4 OLFML1 OLFML2A OPTN OSMR OVOL1 P2RY2 P4HA2 PAFAH1B1 PAGE4 PAK1 PAK3 PALLD PAPPA PARD3 PARM1 PCDH7 PCOLCE PCP4 PCSK5 PDE1C PDE2A PDE4B PDE4D PDGFRA PDK4 PDLIM3 PDPN PDZRN3 PECAM1 PEG10 PEG3 PENK PFDN6 PFKP PGAP4 PGM1 PGM5 PHOX2B PHYHIP PIP5K1B PITPNA PJA2 PKIG PKP1 PLAGL1 PLEKHO2 PLN PLOD2 PLP2 PLPP3 PLS3 PLSCR1 PLTP PMP22 POU3F2 POU4F1 PPFIA4 PPM1E PPP1R12A PPP1R12B PPP2CB PRIM2 PRKAB2 PRKAR1A PRKCB PRKCE PRKG1 PRLR PRMT2 PRMT2IP PRRC2C PRRX1 PRSS16 PRSS23 PRUNE2 PSIP1 PTGER2 PTGES PTGS2 PTP4A2 PTPN11 PTPRG PTPRR PVALB PYGL PYGM PZP R3HDM2 RAB31 RAB33A RABGAP1 RAI14 RAMP1 RAP1A RAP1B RARB RARRES1 RARRES2 RBL1 RBMS3 RBP4 RBPMS RCAN1 RCAN2 RDH11 REG1A REV3L RGL1 RGN RGS2 RGS4 RHOA RHOB RHOBTB1 RHOQ RIMS2 RIPOR2 RLBP1 RLN1 RLN2 RNASE2 RNASEH2B RND2 RND3 ROM1 ROR2 RRAS RRP8 RTL8C RTN4 RUFY3 RUNX1 RUNX1T1 S100A1 S100A2 S100A8 S100A9 S100P SAA1 SACS SAMD4A SAXO6 SCAPER SCG2 SCGB1A1 SCHIP1 SCN2A SCNN1B SCRG1 SDC1 SDC3 SEC23A SECTM1 SELE SELENBP1 SEMA3C SEMA3D SEMG1 SERPINA3 SERPINA5 SERPINB1 SERPINB2 SERPINB5 SERPINE2 SERPING1 SFN SGCA SGCG SGPL1 SH3BGR SH3BP1 SH3GL3 SH3GLB1 SHC1 SIKE1 SIPA1L1 SLC15A2 SLC16A3 SLC16A7 SLC17A1 SLC19A2 SLC1A1 SLC22A14 SLC25A4 SLC28A1 SLC2A4 SLC2A5 SLC30A3 SLC46A3 SLC6A12 SLC7A2 SLIT2 SLK SLN SLPI SMARCC2 SMARCD3 SMIM8 SNAI2 SNAP25 SNCG SNX7 SOD2 SOD3 SORT1 SOX11 SP140 SPARC SPARCL1 SPART SPON1 SPOP SPTB SPTBN1 SRD5A2 SRF SRGN SRPX SRSF3 SSBP2 ST3GAL1 ST6GALNAC2 STAC STAT5B STBD1 STC2 STK38L STOM STX2 STXBP5L SULF1 SV2B SVIL SYN2 SYNPO SYT11 TACC1 TAGLN TASOR TAX1BP3 TBC1D1 TBL1X TBX5 TBXA2R TCEAL4 TCF21 TEAD1 TENM1 TGFB1 TGFB1I1 TGFB3 TGFBR1 TGFBR2 TGFBR3 TGM4 TGOLN2 THBS1 TIMP1 TIMP2 TIMP3 TLE4 TLN1 TLX1 TMCC2 TMEM47 TMSB4X TMT1A TNC TNFAIP6 TNFAIP8 TOR1AIP1 TP63 TPM1 TPM2 TPMT TPST1 TPX2 TRIM2 TRIM22 TRIM25 TRIM29 TRIM31 TRIP6 TRPC1 TSC22D2 TSC22D3 TSPAN2 TSPAN4 TSPAN7 TTC28 TTLL5 TTN TUBA1A TUBA3D TUBA4A TXNIP UBE3B UCHL1 UGP2 UGT2B7 UPK1A UST UTP3 VAMP5 VAT1 VCAN VCL VEGFA VIM VPS52 VSTM4 VWF WBP4 WDR1 WFDC2 WIF1 WNT10B WNT2 WSB1 WWTR1 XAF1 XPA YWHAH ZBTB20 ZCCHC24 ZEB1 ZEB2 ZFP36L2 ZNF169 ZNF185 ZNF197 ZNF200 ZNF23 ZNF423 ZNF473 ZNF516 ZNF536 ZSWIM8

Column: pone.0127702.s008.docx-0-Gene_Name
Caption: organisation (the list of genes with the related literature references can be found in **S8 Table**)  List of 120 genes with related literature references.Word document with the list of 120 genes which are common in all six datasets and the related literature references (DOCX)  Click here for additional data file
Genes (93): ACSM1 AMACR ANK3 APOC1 ATG4A B3GALT4 C11orf52 C1QTNF3 CA9 CALM1 CAMK2G CAMKK2 CELF2 CNPY2 COL9A2 COLGALT2 CRYZL1 CXorf49B DDTL DONSON DPT ENC1 GALNT3 GART GBP2 GJB1 GSTT2 HMGN4 HPN HSPB2 ICA1 INO80B ITGB1BP2 ITSN1 JAM3 LDHB LPIN1 MAP7 MARF1 ME1 MOGS MYH11 MYL6 MYL6B MYO6 NCAPD3 NDE1 NDST2 NONO NUDT3 OGT OPTN PAN2 PCSK6 PDLIM5 PDPN PEG3 PFDN6 PLP2 PLPP3 PPM1H PPP1R3C PRICKLE3 PSIP1 PSMD10 RBPMS RCAN2 RGL2 RPS10 RPS10-NUDT3 RPS18 SCN1B SLC25A6 SLC7A1 SMARCC2 SON SOX4 SPART TAF1 TAPBP TARP THYN1 TMEM268 VPS26B VPS52 WBP1 WBP4 WDR46 ZBTB22 ZIM2 ZMYM3 ZNF217 ZSWIM8

Column: pone.0127702.s005.xls-Combined6-the_genes_captured_only_by_CABK_method_is_given_in_red_colour
Caption: 120 unique genes (The list of genes and the details can be found in **S5 Table**)  List of common genes resulted from Coloured (α,β)-k-Feature Set problem.An XLS file contains the list of 120 genes which are common in all the six datasets and the annotation details with the heatmap in sheet 1 and the list of 186 genes common in five or more datasets with annotation details and heatmap in sheet 2.(XLS)  Click here for additional data file
Genes (45): ACSM1 ANK3 ANXA2 ARHGEF2 CA9 CALM1 CAMKK2 CELF2 COL6A1 COL9A2 COLGALT2 DPT ENC1 EPB41L3 GALNT3 GBP2 GCNT1 GUCY1A1 HMGN4 ICA1 LDHB LPIN1 MAP7 ME1 MYO6 OPTN PCSK6 PDLIM5 PDPN PLPP3 PPM1H PPP1R3C PSIP1 RBPMS RCAN2 SLC25A6 SLC7A1 SOX4 SPART TARP TGFB3 TMEM268 UGDH WBP4 ZNF217

Column: pone.0127702.s005.xls-Combined5-Unnamed_81
Genes (117): ACSM1 ALG8 ANAPC5 ANGPT1 ANK3 ANXA2 AP1S2 ARHGEF2 ATP1A2 ATP8A1 BCL2 BICD1 C2orf72 CA9 CADM1 CALD1 CALM1 CAMKK2 CAV1 CD200 CDK7 CELF2 COL6A1 COL9A2 COLGALT2 CTNND2 CYLD DDR2 DENND5A DNPH1 DPT DPYD EIF4EBP2 ELF4 ENC1 EPB41L3 ERG ETV5 FAM107A FCHSD2 FGFR1 FGFR2 FZD7 GALNT3 GAS1 GATA3 GBP2 GCNT1 GFUS GMDS GPRC5B GSTM1 GSTM3 GSTM4 GSTM5 GUCY1A1 HLTF HMGN4 ICA1 ID4 KANK1 KLK3 LDHB LPIN1 LYPLA1 MAP7 MAPKAPK3 ME1 MR1 MYO6 NCALD NR3C1 OLFML2A OPTN PARVA PCDH9 PCSK6 PDLIM5 PDPN PLPP3 PPM1H PPP1R3C PRKCB PSIP1 PTP4A2 RAP1A RBCK1 RBPMS RCAN2 SACS SERINC5 SERPINB5 SGCD SH3GLB1 SLC25A6 SLC7A1 SMAD3 SOX4 SPART SPON1 SRPX TARP TGFB2 TGFB3 TGFBR3 THOC2 TMEM268 TOR1AIP1 TRIM27 TRIM29 TSPAN7 UAP1 UGDH WBP4 ZNF217 ZNF516 ZNF710

Column: pone.0127702.s005.xls-Combined5-Unnamed_83
Genes (171): ACSM1 ALG8 ANAPC5 ANGPT1 ANK3 ANXA2 AP1S2 APOM ARHGEF2 ATP1A2 ATP8A1 BCL2 BICD1 C2orf72 CA9 CADM1 CALD1 CALM1 CAMKK2 CAND2 CAV1 CD200 CDK7 CELF2 CLDN10 CNPY2 COL17A1 COL6A1 COL9A2 COLGALT2 CTDNEP1 CTNND2 CYLD DDR2 DDTL DENND5A DNPH1 DPT DPYD EEF2 EIF4EBP2 ELF4 ENC1 EPB41L3 ERBB3 ERG ETV5 FADS1 FAM107A FCHSD2 FGF2 FGFR1 FGFR2 FZD7 GALNT3 GAS1 GATA3 GBP2 GCNT1 GFUS GMDS GPRC5B GSTM1 GSTM3 GSTM4 GSTM5 GUCY1A1 HIC1 HLTF HMGN4 HNRNPA2B1 HNRNPDL ICA1 ID4 INO80B KANK1 KCNIP1 KLK3 LARGE1 LDHB LPIN1 LRRC23 LYPLA1 MAP7 MAPKAPK3 MARF1 ME1 MIMS2 MR1 MYO6 MYRIP NCALD NCAM1 NOL8 NR3C1 OLFML2A OPTN P4HTM PARVA PBRM1 PBXIP1 PCDH9 PCSK6 PDLIM5 PDPN PDXDC1 PELO PLAGL1 PLP2 PLPP3 PMP22 PMS2 PPM1H PPP1R3C PRKCB PRR5 PSIP1 PSMD10 PTP4A2 PTPRN2 RACK1 RAP1A RARB RBCK1 RBPMS RCAN2 REV3L RPS10-NUDT3 RPS8 SACS SCN1B SERINC5 SERPINB5 SGCD SGCE SH3GLB1 SIM2 SLC20A2 SLC25A6 SLC7A1 SMAD3 SOX4 SPART SPON1 SRPX SVIL SYN3 TARP TDRD6 TGFB2 TGFB3 TGFBR3 THOC2 TMEM268 TOP6BL TOR1AIP1 TP63 TRIM27 TRIM29 TSPAN7 UAP1 UCK2 UGDH VPS52 WBP4 ZIM2 ZNF217 ZNF516 ZNF710 ZNF862 ZSWIM8

Column: pone.0127702.s005.xls-L-2695_blue-Unnamed_9; pone.0127702.s005.xls-L-3044_red-Unnamed_13; pone.0127702.s005.xls-L-3289_orange-Unnamed_10; pone.0127702.s005.xls-Welsh_grey-Unnamed_10; pone.0127702.s005.xls-Uma_cyan-Unnamed_22; and 1 more
Genes (44): ACSM1 ANK3 ANXA2 ARHGEF2 CALM1 CAMKK2 CELF2 COL6A1 COL9A2 COLGALT2 DPT ENC1 EPB41L3 GALNT3 GBP2 GCNT1 GUCY1A1 HMGN4 ICA1 LDHB LPIN1 MAP7 ME1 MYO6 OPTN PCSK6 PDLIM5 PDPN PLPP3 PPM1H PPP1R3C PSIP1 RBPMS RCAN2 SLC25A6 SLC7A1 SOX4 SPART TARP TGFB3 TMEM268 UGDH WBP4 ZNF217
